Source: Rummagene, which extracts columns of genes from supplementary tables. Genes are given as human symbols even where the study used another organism, and not in the table's order.

Genes (13): SLC30A9, SLC30A3, SLC30A1, SYT7, SYT13, RYR3, SYT12, SYT6, RYR2, SYT17, SYT2, SYT1, SYT11
Column: 41398_2024_3181_MOESM1_ESM.pdf-16-REM2

Paper: PMC11618769
